Paper: PMC6854708 (part 11 of 17)
Source: Rummagene, which extracts columns of genes from supplementary tables. Genes are given as human symbols even where the study used another organism, and not in the table's order.

Column: 12920_2019_586_MOESM8_ESM.xlsx-gene_by_patient-Unnamed_797
Caption: different sizes of differentially expressed genes for different patients (Fig. 4a and Additional file **8**)  Additional file 8: Table S7. IDASeq analysis
Genes (6): CYP2A13, TATDN3, ADGRG5, ZNF100, POLR3GL, TDRD6

Column: 12920_2019_586_MOESM8_ESM.xlsx-gene_by_patient-Unnamed_798
Caption: different sizes of differentially expressed genes for different patients (Fig. 4a and Additional file **8**)  Additional file 8: Table S7. IDASeq analysis
Genes (7): GRM8, STX17, TBC1D1, PCDHGB4, SRSF12, BIN2, ZNF43

Column: 12920_2019_586_MOESM8_ESM.xlsx-gene_by_patient-Unnamed_799
Caption: different sizes of differentially expressed genes for different patients (Fig. 4a and Additional file **8**)  Additional file 8: Table S7. IDASeq analysis
Genes (7): TTC33, ZNF708, DDHD1, WSB1, NKX3-1, SESN1, CIZ1

Column: 12920_2019_586_MOESM8_ESM.xlsx-gene_by_patient-Unnamed_800
Caption: different sizes of differentially expressed genes for different patients (Fig. 4a and Additional file **8**)  Additional file 8: Table S7. IDASeq analysis
Genes (7): HYDIN, ALDOB, CIRBP, PROSER3, SNX10, GRIA3, IGSF9

Column: 12920_2019_586_MOESM8_ESM.xlsx-gene_by_patient-Unnamed_801
Caption: different sizes of differentially expressed genes for different patients (Fig. 4a and Additional file **8**)  Additional file 8: Table S7. IDASeq analysis
Genes (7): MAPRE3, VDAC3, LOC400499, HES2, ITGA11, SLC13A2, LAMC3

Column: 12920_2019_586_MOESM8_ESM.xlsx-gene_by_patient-Unnamed_802
Caption: different sizes of differentially expressed genes for different patients (Fig. 4a and Additional file **8**)  Additional file 8: Table S7. IDASeq analysis
Genes (7): MBNL3, RARG, PNMA2, TMEM52B, SSH3, TIMM13, CYP7B1

Column: 12920_2019_586_MOESM8_ESM.xlsx-gene_by_patient-Unnamed_803
Caption: different sizes of differentially expressed genes for different patients (Fig. 4a and Additional file **8**)  Additional file 8: Table S7. IDASeq analysis
Genes (7): AKR1B15, RTN1, LYPLAL1, GLIPR1, BRD3, HSPB7, MCTP2

Column: 12920_2019_586_MOESM8_ESM.xlsx-gene_by_patient-Unnamed_804
Caption: different sizes of differentially expressed genes for different patients (Fig. 4a and Additional file **8**)  Additional file 8: Table S7. IDASeq analysis
Genes (7): CERCAM, ADHFE1, TFEC, FAHD2B, FGD3, ATP10A, AHI1

Column: 12920_2019_586_MOESM8_ESM.xlsx-gene_by_patient-Unnamed_805
Caption: different sizes of differentially expressed genes for different patients (Fig. 4a and Additional file **8**)  Additional file 8: Table S7. IDASeq analysis
Genes (6): CDC25A, TRIM15, MS4A10, VIPR1, RTP3, CCDC71L

Column: 12920_2019_586_MOESM8_ESM.xlsx-gene_by_patient-Unnamed_806
Caption: different sizes of differentially expressed genes for different patients (Fig. 4a and Additional file **8**)  Additional file 8: Table S7. IDASeq analysis
Genes (7): PDE2A, ZNF134, IGSF8, MSH5, CSF1R, CNTN5, ANXA6

Column: 12920_2019_586_MOESM8_ESM.xlsx-gene_by_patient-Unnamed_807
Caption: different sizes of differentially expressed genes for different patients (Fig. 4a and Additional file **8**)  Additional file 8: Table S7. IDASeq analysis
Genes (7): ARSD, KIAA0319, ABCC9, MARCKSL1, APOL1, BAIAP2, CLEC11A

Column: 12920_2019_586_MOESM8_ESM.xlsx-gene_by_patient-Unnamed_808
Caption: different sizes of differentially expressed genes for different patients (Fig. 4a and Additional file **8**)  Additional file 8: Table S7. IDASeq analysis
Genes (7): XRCC4, TNFRSF21, ARHGAP27, EMCN, ASPN, NDUFB8, RTN4RL2

Column: 12920_2019_586_MOESM8_ESM.xlsx-gene_by_patient-Unnamed_809
Caption: different sizes of differentially expressed genes for different patients (Fig. 4a and Additional file **8**)  Additional file 8: Table S7. IDASeq analysis
Genes (6): HERC3, TLE4, SLC2A5, DISP1, COL21A1, AP1S2

Column: 12920_2019_586_MOESM8_ESM.xlsx-gene_by_patient-Unnamed_810
Caption: different sizes of differentially expressed genes for different patients (Fig. 4a and Additional file **8**)  Additional file 8: Table S7. IDASeq analysis
Genes (6): EPCAM, SNX20, CPTP, GRM5, SPAG17, LACTB

Column: 12920_2019_586_MOESM8_ESM.xlsx-gene_by_patient-Unnamed_811
Caption: different sizes of differentially expressed genes for different patients (Fig. 4a and Additional file **8**)  Additional file 8: Table S7. IDASeq analysis
Genes (6): SIGLEC9, PNMA2, SKIDA1, NFATC4, GPC3, P2RY10

Column: 12920_2019_586_MOESM8_ESM.xlsx-gene_by_patient-Unnamed_812
Caption: different sizes of differentially expressed genes for different patients (Fig. 4a and Additional file **8**)  Additional file 8: Table S7. IDASeq analysis
Genes (7): SCN1B, DZIP1, HEG1, JMJD6, APOF, SUGCT, ZMYM2

Column: 12920_2019_586_MOESM8_ESM.xlsx-gene_by_patient-Unnamed_813
Caption: different sizes of differentially expressed genes for different patients (Fig. 4a and Additional file **8**)  Additional file 8: Table S7. IDASeq analysis
Genes (6): ALDH9A1, MECOM, MTERF3, CTSO, PHF11, PDE3A

Column: 12920_2019_586_MOESM8_ESM.xlsx-gene_by_patient-Unnamed_814
Caption: different sizes of differentially expressed genes for different patients (Fig. 4a and Additional file **8**)  Additional file 8: Table S7. IDASeq analysis
Genes (7): CRYZ, ATF7IP2, CUL1, ZNF160, CSRNP1, KCNK9, FHL1

Column: 12920_2019_586_MOESM8_ESM.xlsx-gene_by_patient-Unnamed_815
Caption: different sizes of differentially expressed genes for different patients (Fig. 4a and Additional file **8**)  Additional file 8: Table S7. IDASeq analysis
Genes (7): CNN3, IRX3, NRBP2, SOX4, LGALS7B, SRP68, ZNF429

Column: 12920_2019_586_MOESM8_ESM.xlsx-gene_by_patient-Unnamed_816
Caption: different sizes of differentially expressed genes for different patients (Fig. 4a and Additional file **8**)  Additional file 8: Table S7. IDASeq analysis
Genes (7): ASPM, CRISPLD2, EPHA2, ADGRL1, SLC2A12, MAP7D2, RAC2

Column: 12920_2019_586_MOESM8_ESM.xlsx-gene_by_patient-Unnamed_817
Caption: different sizes of differentially expressed genes for different patients (Fig. 4a and Additional file **8**)  Additional file 8: Table S7. IDASeq analysis
Genes (7): COL4A4, PRUNE2, SACK1E, MT1E, STON2, KIAA0040, NHSL1

Column: 12920_2019_586_MOESM8_ESM.xlsx-gene_by_patient-Unnamed_818
Caption: different sizes of differentially expressed genes for different patients (Fig. 4a and Additional file **8**)  Additional file 8: Table S7. IDASeq analysis
Genes (6): ERP44, GRIA2, TNFAIP6, ARHGAP9, OSBPL5, CHST10

Column: 12920_2019_586_MOESM8_ESM.xlsx-gene_by_patient-Unnamed_819
Caption: different sizes of differentially expressed genes for different patients (Fig. 4a and Additional file **8**)  Additional file 8: Table S7. IDASeq analysis
Genes (7): PSIP1, HEBP2, CEP78, NDST3, TRNP1, CCDC180, ADSS1

Column: 12920_2019_586_MOESM8_ESM.xlsx-gene_by_patient-Unnamed_820
Caption: different sizes of differentially expressed genes for different patients (Fig. 4a and Additional file **8**)  Additional file 8: Table S7. IDASeq analysis
Genes (6): SMIM5, ZNF558, DYDC2, SLC9B2, IRAG1, NCKAP5L

Column: 12920_2019_586_MOESM8_ESM.xlsx-gene_by_patient-Unnamed_821
Caption: different sizes of differentially expressed genes for different patients (Fig. 4a and Additional file **8**)  Additional file 8: Table S7. IDASeq analysis
Genes (6): EXD3, VSTM2L, LSAMP, ZNF420, DLGAP5, KLHL34

Column: 12920_2019_586_MOESM8_ESM.xlsx-gene_by_patient-Unnamed_822
Caption: different sizes of differentially expressed genes for different patients (Fig. 4a and Additional file **8**)  Additional file 8: Table S7. IDASeq analysis
Genes (6): CRYBG1, REG4, ZSCAN29, TESK1, SMYD2, PCSK9

Column: 12920_2019_586_MOESM8_ESM.xlsx-gene_by_patient-Unnamed_823
Caption: different sizes of differentially expressed genes for different patients (Fig. 4a and Additional file **8**)  Additional file 8: Table S7. IDASeq analysis
Genes (7): RTBDN, LTB, ERN2, TCEA2, VSTM4, CCNJ, PAQR5

Column: 12920_2019_586_MOESM8_ESM.xlsx-gene_by_patient-Unnamed_824
Caption: different sizes of differentially expressed genes for different patients (Fig. 4a and Additional file **8**)  Additional file 8: Table S7. IDASeq analysis
Genes (7): G0S2, SLC5A12, PLEKHB1, TDRD10, PTAFR, ORM2, MARCHF1

Column: 12920_2019_586_MOESM8_ESM.xlsx-gene_by_patient-Unnamed_825
Caption: different sizes of differentially expressed genes for different patients (Fig. 4a and Additional file **8**)  Additional file 8: Table S7. IDASeq analysis
Genes (7): HLA-DMA, TMEM181, RALGDS, SMIM14, KRT10, ZFP30, PDE3B

Column: 12920_2019_586_MOESM8_ESM.xlsx-gene_by_patient-Unnamed_826
Caption: different sizes of differentially expressed genes for different patients (Fig. 4a and Additional file **8**)  Additional file 8: Table S7. IDASeq analysis
Genes (5): LRAT, GGT5, EHHADH, NAP1L2, HMX3

Column: 12920_2019_586_MOESM8_ESM.xlsx-gene_by_patient-Unnamed_827
Caption: different sizes of differentially expressed genes for different patients (Fig. 4a and Additional file **8**)  Additional file 8: Table S7. IDASeq analysis
Genes (7): TMT1A, TYMS, NAALADL2, CEACAM7, ZNF532, OTUD1, ACACB

Column: 12920_2019_586_MOESM8_ESM.xlsx-gene_by_patient-Unnamed_828
Caption: different sizes of differentially expressed genes for different patients (Fig. 4a and Additional file **8**)  Additional file 8: Table S7. IDASeq analysis
Genes (7): RGS5, ZNF827, PACSIN2, HS6ST1, FER1L6, SYT13, TRPC4

Column: 12920_2019_586_MOESM8_ESM.xlsx-gene_by_patient-Unnamed_829
Caption: different sizes of differentially expressed genes for different patients (Fig. 4a and Additional file **8**)  Additional file 8: Table S7. IDASeq analysis
Genes (7): IQSEC1, MTHFS, ADIPOR1, SINHCAF, NAB1, ZNF626, H4C3

Column: 12920_2019_586_MOESM8_ESM.xlsx-gene_by_patient-Unnamed_830
Caption: different sizes of differentially expressed genes for different patients (Fig. 4a and Additional file **8**)  Additional file 8: Table S7. IDASeq analysis
Genes (6): ULBP2, PPP1R15A, GSTCD, IGFALS, FMO3, RPS15

Column: 12920_2019_586_MOESM8_ESM.xlsx-gene_by_patient-Unnamed_831
Caption: different sizes of differentially expressed genes for different patients (Fig. 4a and Additional file **8**)  Additional file 8: Table S7. IDASeq analysis
Genes (7): HBA2, AIMP2, DCAF7, ABCD1, EPHX2, STPG2, SLCO3A1

Column: 12920_2019_586_MOESM8_ESM.xlsx-gene_by_patient-Unnamed_832
Caption: different sizes of differentially expressed genes for different patients (Fig. 4a and Additional file **8**)  Additional file 8: Table S7. IDASeq analysis
Genes (7): TLN1, GPX3, MICU2, TESPA1, PITPNM2, AAR2, TCIM

Column: 12920_2019_586_MOESM8_ESM.xlsx-gene_by_patient-Unnamed_833
Caption: different sizes of differentially expressed genes for different patients (Fig. 4a and Additional file **8**)  Additional file 8: Table S7. IDASeq analysis
Genes (7): LIMK2, ASB16, SLC46A3, EOGT, IRAG2, CLCNKA, RFESD

Column: 12920_2019_586_MOESM8_ESM.xlsx-gene_by_patient-Unnamed_834
Caption: different sizes of differentially expressed genes for different patients (Fig. 4a and Additional file **8**)  Additional file 8: Table S7. IDASeq analysis
Genes (7): CKAP4, AMOTL2, CEP85L, FAM184A, TCAF2, PRPSAP2, TMEM33

Column: 12920_2019_586_MOESM8_ESM.xlsx-gene_by_patient-Unnamed_835
Caption: different sizes of differentially expressed genes for different patients (Fig. 4a and Additional file **8**)  Additional file 8: Table S7. IDASeq analysis
Genes (6): CNPY3, STK36, FANCB, FOLH1, SCN4B, IFI27

Column: 12920_2019_586_MOESM8_ESM.xlsx-gene_by_patient-Unnamed_836
Caption: different sizes of differentially expressed genes for different patients (Fig. 4a and Additional file **8**)  Additional file 8: Table S7. IDASeq analysis
Genes (7): CPVL, SPATA13, PYCR1, ITGA4, ZNF662, PRODH, NTAN1

Column: 12920_2019_586_MOESM8_ESM.xlsx-gene_by_patient-Unnamed_837
Caption: different sizes of differentially expressed genes for different patients (Fig. 4a and Additional file **8**)  Additional file 8: Table S7. IDASeq analysis
Genes (7): CD300C, RASSF8, ENOSF1, AR, LRRC3, PDP1, ETFBKMT

Column: 12920_2019_586_MOESM8_ESM.xlsx-gene_by_patient-Unnamed_838
Caption: different sizes of differentially expressed genes for different patients (Fig. 4a and Additional file **8**)  Additional file 8: Table S7. IDASeq analysis
Genes (7): RGS18, NSD2, PRRG2, HTT, FRMPD1, CREB3L2, TCF7L2

Column: 12920_2019_586_MOESM8_ESM.xlsx-gene_by_patient-Unnamed_839
Caption: different sizes of differentially expressed genes for different patients (Fig. 4a and Additional file **8**)  Additional file 8: Table S7. IDASeq analysis
Genes (7): GABARAPL1, SFT2D1, NFKBIA, MRC2, CTSA, NUDT12, TRPV2

Column: 12920_2019_586_MOESM8_ESM.xlsx-gene_by_patient-Unnamed_840
Caption: different sizes of differentially expressed genes for different patients (Fig. 4a and Additional file **8**)  Additional file 8: Table S7. IDASeq analysis
Genes (7): C5orf22, ALAS1, SPINT2, ZNF430, KMT5B, TDRD7, MSANTD3

Column: 12920_2019_586_MOESM8_ESM.xlsx-gene_by_patient-Unnamed_841
Caption: different sizes of differentially expressed genes for different patients (Fig. 4a and Additional file **8**)  Additional file 8: Table S7. IDASeq analysis
Genes (7): JARID2, C8orf48, ZNF208, ZNF34, ARHGAP42, MYBPHL, LYPD1

Column: 12920_2019_586_MOESM8_ESM.xlsx-gene_by_patient-Unnamed_842
Caption: different sizes of differentially expressed genes for different patients (Fig. 4a and Additional file **8**)  Additional file 8: Table S7. IDASeq analysis
Genes (6): TEX10, CYP4V2, CDK5RAP3, ZNF667, CTSB, ENOX1

Column: 12920_2019_586_MOESM8_ESM.xlsx-gene_by_patient-Unnamed_843
Caption: different sizes of differentially expressed genes for different patients (Fig. 4a and Additional file **8**)  Additional file 8: Table S7. IDASeq analysis
Genes (6): FKBP15, KIAA0319, ARHGAP30, HOMER1, AKAP11, NGFR

Column: 12920_2019_586_MOESM8_ESM.xlsx-gene_by_patient-Unnamed_844
Caption: different sizes of differentially expressed genes for different patients (Fig. 4a and Additional file **8**)  Additional file 8: Table S7. IDASeq analysis
Genes (7): EPHA2, ZNF462, SLAIN1, MN1, LRRC49, NR1I2, TCEA1

Column: 12920_2019_586_MOESM8_ESM.xlsx-gene_by_patient-Unnamed_845
Caption: different sizes of differentially expressed genes for different patients (Fig. 4a and Additional file **8**)  Additional file 8: Table S7. IDASeq analysis
Genes (7): NSMCE3, MYO5C, NEU4, SLC45A4, GTF2H5, SARS1, TBC1D10C

Column: 12920_2019_586_MOESM8_ESM.xlsx-gene_by_patient-Unnamed_846
Caption: different sizes of differentially expressed genes for different patients (Fig. 4a and Additional file **8**)  Additional file 8: Table S7. IDASeq analysis
Genes (7): AIM2, ARGLU1, SLC1A2, ASGR1, TMEM167A, ZNF142, TUBAL3

Column: 12920_2019_586_MOESM8_ESM.xlsx-gene_by_patient-Unnamed_847
Caption: different sizes of differentially expressed genes for different patients (Fig. 4a and Additional file **8**)  Additional file 8: Table S7. IDASeq analysis
Genes (7): NCOA2, SMARCAD1, ADAMTS3, PTPRC, PIGL, LOXL4, FGFRL1

Column: 12920_2019_586_MOESM8_ESM.xlsx-gene_by_patient-Unnamed_848
Caption: different sizes of differentially expressed genes for different patients (Fig. 4a and Additional file **8**)  Additional file 8: Table S7. IDASeq analysis
Genes (7): DGKA, PLA1A, PYGB, ATOH8, ETFDH, PNPLA3, LYNX1

Column: 12920_2019_586_MOESM8_ESM.xlsx-gene_by_patient-Unnamed_849
Caption: different sizes of differentially expressed genes for different patients (Fig. 4a and Additional file **8**)  Additional file 8: Table S7. IDASeq analysis
Genes (7): AFG2A, GANC, RHOD, GYPC, ADA, SLCO4A1, NEIL3

Column: 12920_2019_586_MOESM8_ESM.xlsx-gene_by_patient-Unnamed_850
Caption: different sizes of differentially expressed genes for different patients (Fig. 4a and Additional file **8**)  Additional file 8: Table S7. IDASeq analysis
Genes (7): LSS, PRKCH, YBX3, PLEKHO2, SAGE1, SCRN2, HSPA12A

Column: 12920_2019_586_MOESM8_ESM.xlsx-gene_by_patient-Unnamed_851
Caption: different sizes of differentially expressed genes for different patients (Fig. 4a and Additional file **8**)  Additional file 8: Table S7. IDASeq analysis
Genes (6): TTC9, DECR1, MANSC1, ST3GAL1, TRMT1, FAM222A

Column: 12920_2019_586_MOESM8_ESM.xlsx-gene_by_patient-Unnamed_852
Caption: different sizes of differentially expressed genes for different patients (Fig. 4a and Additional file **8**)  Additional file 8: Table S7. IDASeq analysis
Genes (7): GPC4, IL18RAP, SAPCD2, ZNF22, APOL1, ARHGAP40, ADGRE3

Column: 12920_2019_586_MOESM8_ESM.xlsx-gene_by_patient-Unnamed_853
Caption: different sizes of differentially expressed genes for different patients (Fig. 4a and Additional file **8**)  Additional file 8: Table S7. IDASeq analysis
Genes (7): ACO1, ZFYVE28, SRSF12, ADGRE5, MXRA5, CYP1B1, KHSRP

Column: 12920_2019_586_MOESM8_ESM.xlsx-gene_by_patient-Unnamed_854
Caption: different sizes of differentially expressed genes for different patients (Fig. 4a and Additional file **8**)  Additional file 8: Table S7. IDASeq analysis
Genes (7): NDUFS4, RABGAP1, CALCR, PDE3B, FMNL1, TTLL12, DNAH6

Column: 12920_2019_586_MOESM8_ESM.xlsx-gene_by_patient-Unnamed_855
Caption: different sizes of differentially expressed genes for different patients (Fig. 4a and Additional file **8**)  Additional file 8: Table S7. IDASeq analysis
Genes (7): DEPDC7, TAB2, WDR73, TINAGL1, SNX30, ADAMTS3, SPATA18

Column: 12920_2019_586_MOESM8_ESM.xlsx-gene_by_patient-Unnamed_856
Caption: different sizes of differentially expressed genes for different patients (Fig. 4a and Additional file **8**)  Additional file 8: Table S7. IDASeq analysis
Genes (7): UTY, MT2A, AGTR1, PPP1R3B, TTC36, TEAD2, MMD

Column: 12920_2019_586_MOESM8_ESM.xlsx-gene_by_patient-Unnamed_857
Caption: different sizes of differentially expressed genes for different patients (Fig. 4a and Additional file **8**)  Additional file 8: Table S7. IDASeq analysis
Genes (7): HOXA11, MUC5AC, SPECC1L, CD28, NOTCH3, EVI2B, CATSPERG

Column: 12920_2019_586_MOESM8_ESM.xlsx-gene_by_patient-Unnamed_858
Caption: different sizes of differentially expressed genes for different patients (Fig. 4a and Additional file **8**)  Additional file 8: Table S7. IDASeq analysis
Genes (7): ISG20, NECAB3, CHAF1A, FOSB, SUSD4, UBD, FAM180A

Column: 12920_2019_586_MOESM8_ESM.xlsx-gene_by_patient-Unnamed_859
Caption: different sizes of differentially expressed genes for different patients (Fig. 4a and Additional file **8**)  Additional file 8: Table S7. IDASeq analysis
Genes (7): GCH1, TM4SF19, VPS35L, GPX3, ALDH3A1, NAGS, DPYS

Column: 12920_2019_586_MOESM8_ESM.xlsx-gene_by_patient-Unnamed_860
Caption: different sizes of differentially expressed genes for different patients (Fig. 4a and Additional file **8**)  Additional file 8: Table S7. IDASeq analysis
Genes (7): C1QB, KCNMB2, JCAD, KCNJ8, NOS1AP, MMACHC, NCK2

Column: 12920_2019_586_MOESM8_ESM.xlsx-gene_by_patient-Unnamed_861
Caption: different sizes of differentially expressed genes for different patients (Fig. 4a and Additional file **8**)  Additional file 8: Table S7. IDASeq analysis
Genes (7): CACNA1H, OTULINL, CYP2D6, KPNA2, SLC2A1, TDRP, ADCY9

Column: 12920_2019_586_MOESM8_ESM.xlsx-gene_by_patient-Unnamed_862
Caption: different sizes of differentially expressed genes for different patients (Fig. 4a and Additional file **8**)  Additional file 8: Table S7. IDASeq analysis
Genes (7): LGALS8, PROSER1, ARPP21, TEP1, FASTKD3, MEF2C, S100B

Column: 12920_2019_586_MOESM8_ESM.xlsx-gene_by_patient-Unnamed_863
Caption: different sizes of differentially expressed genes for different patients (Fig. 4a and Additional file **8**)  Additional file 8: Table S7. IDASeq analysis
Genes (7): XYLB, KIFC1, SEMA3C, SLITRK6, SBF1, CCNB1IP1, FN3K

Column: 12920_2019_586_MOESM8_ESM.xlsx-gene_by_patient-Unnamed_864
Caption: different sizes of differentially expressed genes for different patients (Fig. 4a and Additional file **8**)  Additional file 8: Table S7. IDASeq analysis
Genes (7): GPR17, LSS, CDH13, CBLB, FAM162A, SLC15A3, ASB7

Column: 12920_2019_586_MOESM8_ESM.xlsx-gene_by_patient-Unnamed_865
Caption: different sizes of differentially expressed genes for different patients (Fig. 4a and Additional file **8**)  Additional file 8: Table S7. IDASeq analysis
Genes (7): SLIT3, PLA2R1, PGD, DEGS2, HDAC9, TP53INP1, ANKRD44

Column: 12920_2019_586_MOESM8_ESM.xlsx-gene_by_patient-Unnamed_866
Caption: different sizes of differentially expressed genes for different patients (Fig. 4a and Additional file **8**)  Additional file 8: Table S7. IDASeq analysis
Genes (7): YIPF1, SAMD5, UCHL5, ZNF860, FLRT2, CRIPTO, TBC1D8B

Column: 12920_2019_586_MOESM8_ESM.xlsx-gene_by_patient-Unnamed_867
Caption: different sizes of differentially expressed genes for different patients (Fig. 4a and Additional file **8**)  Additional file 8: Table S7. IDASeq analysis
Genes (7): CARD6, PCK2, UBE2C, ONECUT2, SLAMF1, C3orf52, ZNF251

Column: 12920_2019_586_MOESM8_ESM.xlsx-gene_by_patient-Unnamed_868
Caption: different sizes of differentially expressed genes for different patients (Fig. 4a and Additional file **8**)  Additional file 8: Table S7. IDASeq analysis
Genes (7): SLIT3, RIOK2, TBC1D10B, NDUFA6, LMNB1, MANBA, HECA

Column: 12920_2019_586_MOESM8_ESM.xlsx-gene_by_patient-Unnamed_869
Caption: different sizes of differentially expressed genes for different patients (Fig. 4a and Additional file **8**)  Additional file 8: Table S7. IDASeq analysis
Genes (7): OXCT1, UACA, MRO, HGD, PLAAT2, NDUFB6, SC5D

Column: 12920_2019_586_MOESM8_ESM.xlsx-gene_by_patient-Unnamed_870
Caption: different sizes of differentially expressed genes for different patients (Fig. 4a and Additional file **8**)  Additional file 8: Table S7. IDASeq analysis
Genes (7): FBXO45, ZSWIM6, PLA2G4D, RARS1, CARMIL1, SEMA4F, CACNA2D4

Column: 12920_2019_586_MOESM8_ESM.xlsx-gene_by_patient-Unnamed_871
Caption: different sizes of differentially expressed genes for different patients (Fig. 4a and Additional file **8**)  Additional file 8: Table S7. IDASeq analysis
Genes (7): TRIM7, TMEM192, TMEM9, ZC3H13, MAT2B, FFAR2, WNT4

Column: 12920_2019_586_MOESM8_ESM.xlsx-gene_by_patient-Unnamed_872
Caption: different sizes of differentially expressed genes for different patients (Fig. 4a and Additional file **8**)  Additional file 8: Table S7. IDASeq analysis
Genes (7): SYMPK, ZNF736, HLA-DOB, XCL1, TRAT1, LRG1, ARFGEF3

Column: 12920_2019_586_MOESM8_ESM.xlsx-gene_by_patient-Unnamed_873
Caption: different sizes of differentially expressed genes for different patients (Fig. 4a and Additional file **8**)  Additional file 8: Table S7. IDASeq analysis
Genes (7): RRAS2, NFASC, COL28A1, APOL6, FLT1, GIMAP8, RASA3

Column: 12920_2019_586_MOESM8_ESM.xlsx-gene_by_patient-Unnamed_874
Caption: different sizes of differentially expressed genes for different patients (Fig. 4a and Additional file **8**)  Additional file 8: Table S7. IDASeq analysis
Genes (7): FANCF, ANK3, EMB, GLI2, FYN, ADCY7, ACSF3

Column: 12920_2019_586_MOESM8_ESM.xlsx-gene_by_patient-Unnamed_875
Caption: different sizes of differentially expressed genes for different patients (Fig. 4a and Additional file **8**)  Additional file 8: Table S7. IDASeq analysis
Genes (7): EGR3, NADK2, TDRD5, NABP1, TFB2M, FOXN2, MAP1B

Column: 12920_2019_586_MOESM8_ESM.xlsx-gene_by_patient-Unnamed_876
Caption: different sizes of differentially expressed genes for different patients (Fig. 4a and Additional file **8**)  Additional file 8: Table S7. IDASeq analysis
Genes (7): KRT12, ZMAT1, ANKRD35, KLF7, TMEM254, ZHX1, SAMD13

Column: 12920_2019_586_MOESM8_ESM.xlsx-gene_by_patient-Unnamed_877
Caption: different sizes of differentially expressed genes for different patients (Fig. 4a and Additional file **8**)  Additional file 8: Table S7. IDASeq analysis
Genes (7): SEPTIN9, CYBRD1, DSC2, XCL1, SEMA3D, PEX6, TMT1B

Column: 12920_2019_586_MOESM8_ESM.xlsx-gene_by_patient-Unnamed_878
Caption: different sizes of differentially expressed genes for different patients (Fig. 4a and Additional file **8**)  Additional file 8: Table S7. IDASeq analysis
Genes (7): THEMIS2, OSBPL6, ADAMTS17, BAG1, EDNRA, DUSP8, NHLRC3

Column: 12920_2019_586_MOESM8_ESM.xlsx-gene_by_patient-Unnamed_879
Caption: different sizes of differentially expressed genes for different patients (Fig. 4a and Additional file **8**)  Additional file 8: Table S7. IDASeq analysis
Genes (7): DEF6, MSTO1, DDIT3, MAB21L2, NELL2, CENPU, ZNF468

Column: 12920_2019_586_MOESM8_ESM.xlsx-gene_by_patient-Unnamed_880
Caption: different sizes of differentially expressed genes for different patients (Fig. 4a and Additional file **8**)  Additional file 8: Table S7. IDASeq analysis
Genes (7): NACC2, PBX1, ZDHHC11B, CDC14B, FADS1, DDX42, C1QA

Column: 12920_2019_586_MOESM8_ESM.xlsx-gene_by_patient-Unnamed_881
Caption: different sizes of differentially expressed genes for different patients (Fig. 4a and Additional file **8**)  Additional file 8: Table S7. IDASeq analysis
Genes (7): IQCK, TRPC6, BTN3A3, AIDA, PECR, TXN, ZDHHC14

Column: 12920_2019_586_MOESM8_ESM.xlsx-gene_by_patient-Unnamed_882
Caption: different sizes of differentially expressed genes for different patients (Fig. 4a and Additional file **8**)  Additional file 8: Table S7. IDASeq analysis
Genes (7): UNC5CL, ARHGDIB, MRPS17, PWWP3A, BRI3, BCO2, PRKX

Column: 12920_2019_586_MOESM8_ESM.xlsx-gene_by_patient-Unnamed_883
Caption: different sizes of differentially expressed genes for different patients (Fig. 4a and Additional file **8**)  Additional file 8: Table S7. IDASeq analysis
Genes (7): PDHA1, ARPC4, FBLL1, H2BC15, AMOTL2, PLA2G2D, TMEM74B

Column: 12920_2019_586_MOESM8_ESM.xlsx-gene_by_patient-Unnamed_884
Caption: different sizes of differentially expressed genes for different patients (Fig. 4a and Additional file **8**)  Additional file 8: Table S7. IDASeq analysis
Genes (7): PTGES, CHCHD7, RASSF8, ARHGAP18, DDX60L, GPR155, ABR

Column: 12920_2019_586_MOESM8_ESM.xlsx-gene_by_patient-Unnamed_885
Caption: different sizes of differentially expressed genes for different patients (Fig. 4a and Additional file **8**)  Additional file 8: Table S7. IDASeq analysis
Genes (7): CYP2R1, PPP1R13B, C11orf21, KLHL8, MRS2, CYTH1, SYTL4

Column: 12920_2019_586_MOESM8_ESM.xlsx-gene_by_patient-Unnamed_886
Caption: different sizes of differentially expressed genes for different patients (Fig. 4a and Additional file **8**)  Additional file 8: Table S7. IDASeq analysis
Genes (7): ZNF738, CD1E, PDK4, MS4A6A, EML5, LANCL1, NUP58

Column: 12920_2019_586_MOESM8_ESM.xlsx-gene_by_patient-Unnamed_887
Caption: different sizes of differentially expressed genes for different patients (Fig. 4a and Additional file **8**)  Additional file 8: Table S7. IDASeq analysis
Genes (6): C3orf52, TENT4B, RAB27A, MEGF6, FOXI1, SLC30A8

Column: 12920_2019_586_MOESM8_ESM.xlsx-gene_by_patient-Unnamed_888
Caption: different sizes of differentially expressed genes for different patients (Fig. 4a and Additional file **8**)  Additional file 8: Table S7. IDASeq analysis
Genes (7): SPR, CHIC1, CA5A, MGMT, TRMT9B, CTSS, RBP2

Column: 12920_2019_586_MOESM8_ESM.xlsx-gene_by_patient-Unnamed_889
Caption: different sizes of differentially expressed genes for different patients (Fig. 4a and Additional file **8**)  Additional file 8: Table S7. IDASeq analysis
Genes (7): CD79B, XPO4, MIMS2, GLMP, FGD6, IFI6, ANKRA2

Column: 12920_2019_586_MOESM8_ESM.xlsx-gene_by_patient-Unnamed_890
Caption: different sizes of differentially expressed genes for different patients (Fig. 4a and Additional file **8**)  Additional file 8: Table S7. IDASeq analysis
Genes (7): TMC7, APBB1, RHOBTB3, TMSB10, GMDS, OLFM1, TIMM17A
